Paper: PMC12874119
Gene lists read by software from the paper's tables and supplementary files (Rummagene). Names were converted to human gene symbols, whatever the organism studied; row order is not kept.

Column: main.nxml-Table_2-Target
Genes (10): CXCL12, ICOS, CD40, C5, CD28, CD274, CCL2, CTLA4, EGFR, VEGFA
